Source: Rummagene, which extracts columns of genes from supplementary tables. Genes are given as human symbols even where the study used another organism, and not in the table's order.

Genes (25): ARHGAP22, BMPER, CPLANE1, CXCL8, GATA3, GSTM3, IGFBP7, IL11RA, IL19, IL1B, IL24, ITGB3, LIF, MAFA, MMP2, MMP9, MYH9, NLRP3, PF4, PRLR, SPP1, TGFBR1, UBR5, VPS54, YAP1
Column: 41467_2025_65406_MOESM1_ESM.pdf-0-Species

Genes (54): A1CF, ABCC9, ACVR2B, ACVRL1, ADIPOR2, AIMP1, AKT1, AMOTL2, ANGPT2, APLN, APOD, APOE, ARHGAP22, ARID2, BCAS3, BMPER, BMPR2, CASP8, CD160, CD34, CLIC4, CNTRL, COL15A1, COL18A1, COL1A2, COL3A1, COL4A1, COL4A2, CPLANE1, CRKL, CTNND1, CXCL8, DCTN5, DDIT3, EDN1, EGFL7, ENPEP, EPAS1, EPHB2, ESM1, FAP, FBLN1, FGF2, FLNA, FLVCR1, FOXC1, FOXF1, FOXN1, FOXO1, GATA2, GBX2, HEG1, HOXA3, WDR83
Column: 41467_2025_65406_MOESM1_ESM.pdf-1-Gene

Genes (54): HSPG2, IL11RA, ITGB1BP1, ITGB3, KCNJ8, LAMA1, LRP1, MDM2, MEGF8, MMP19, MMP2, MYH9, NAGLU, NAXE, NEDD4, NKX3-1, NPRL3, NR2F2, NUS1, OTULIN, PANK2, PDCD6, PDGFA, PDGFB, PDGFRA, PIK3CB, PKNOX1, POFUT1, PRDM1, PRLR, PROX1, PTK2, PXDN, RSPO3, SEMA5A, SETD2, SFRP2, SHB, SIX1, SLC1A1, SLC2A10, SMO, SNX17, SOD1, SPINT1, SPP1, SPRED1, SRPX2, STC2, STK4, TBX1, TEAD4, THY1, YAP1
Column: 41467_2025_65406_MOESM1_ESM.pdf-1-Gene_1

Genes (27): ABCC9, ARSB, BCAS3, F7, GATA3, GPI, GSTM3, HOXA10, KMT2D, MDM2, MMP2, NEDD4, PELP1, PGR, PHB1, PHB2, PPARG, PTGER2, RBFOX2, SAFB, SFR1, SFRP1, SP1, SRD5A1, UBR5, VPS54, YAP1
Column: 41467_2025_65406_MOESM1_ESM.pdf-2-Gene_symbol

Genes (29): ACVR2B, AIMP1, BLOC1S3, BMP2, CASP1, CCL20, CCL23, CCL28, CCL4L2, CKLF, COPG1, CPLX1, CTAGE9, CXCL1, CXCL14, CXCL8, EDN1, FGF2, FLT3LG, GNPTAB, GPI, GPR15LG, GPR68, HNF1B, IL15, IL19, IL23A, IL24, WNT3
Column: 41467_2025_65406_MOESM1_ESM.pdf-3-Gene

Genes (27): IL32, IL34, IL6, ILDR2, INHBA, JAGN1, KCNJ8, LTB, LTBP2, MAFA, MIF, MSMP, NAGPA, NLRP3, NRG1, PARK7, PF4, PLEK, PRKCE, RAB3A, RAPGEF4, RBM4, RCN3, RIMS2, SVBP, TANGO6, TNFRSF11B
Column: 41467_2025_65406_MOESM1_ESM.pdf-3-Gene_1

Paper: PMC12647634
